Paper: PMC12824364
Source: Rummagene, which extracts columns of genes from supplementary tables. Genes are given as human symbols even where the study used another organism, and not in the table's order.

Column: 41598_2025_Article_32390.nxml-Table_10-Problem
Genes (5): APP, NANOGP8, SCN10A, SCN11A, SCN8A
